Gene lists read by software from the paper's tables and supplementary files (Rummagene). Names were converted to human gene symbols, whatever the organism studied; row order is not kept.

Genes (20): ABCG5, ABO, ADAMTS7, BTD, LDLR, LPA, LPL, MRAS, MRPS6, OGFRL1, PHACTR1, PLPP3, SH2B3, SLN, SMG6, SORT1, TCF21, WDR12, ZC3HC1, ZPR1
Column: pgen.1004502.s004.xlsx-Sheet1-Table_S1_Significant_GWAS_loci_from_the_combined_Stage_1_2_meta-analysis_and_their_relationship_to_known_GWAS_loci
Caption: reported previously [4] and there were no new loci identified at genome-wide significance level (**Table S1**)  Significant GWAS loci from the combined Stage 1+2 meta-analysis and their relationship to known GWAS loci.(XLSX)  Click here for additional data file

Paper: PMC4102418
